Paper: PMC11048853
Source: Rummagene, which extracts columns of genes from supplementary tables. Genes are given as human symbols even where the study used another organism, and not in the table's order.

Column: diagnostics-14-00800.nxml-Table_1-Gene
Genes (15): BRAF, CTNNB1, EIF1AX, GNAS, HRAS, IDH1, KIT, MED12, MET, NRAS, PDGFRA, RET, SMAD4, TERT, TP53

Column: diagnostics-14-00800.nxml-Table_5-Gene
Genes (6): BRAF, CTNNB1, IDH1, NRAS, TERT, TP53
